Gene lists read by software from the paper's tables and supplementary files (Rummagene). Names were converted to human gene symbols, whatever the organism studied; row order is not kept.

Genes (5): EIF3A APPL2 MAP3K21 POSTN HSP90AA1
Column: v1.xml-Table_2-Unnamed_1

Genes (16): FRAS1 MCUB KDM5B VWA8 POSTN NIBAN1 SLC4A1 APPL2 HYOU1 SLC12A4 LRP5 RBM4B DAG1 AHNAK RPGRIP1L DHX38
Column: v1.xml-Table_3-Unnamed_0

Paper: PMC5600716
